Paper: PMC2275127
Gene lists read by software from the paper's tables and supplementary files (Rummagene). Names were converted to human gene symbols, whatever the organism studied; row order is not kept.

Column: gkn074.nxml--SHE002_Selection-MDA
Caption: to the agreement between randomly selected libraries chosen from the same bacterial propagation library (**Table 2**)  Identities of Top 20 most abundant transcriptional units (genes)FTLMIFENO1LOC388817RPS2RPL13H3F3APRDX1TMSL3TPI1H2AFZK-ALPHA-1FTH1PRDX4PFN1C14orf172IFITM1RPL9RPL18PGK1
Genes (18): ENO1, FTH1, FTL, GAPDH, H2AZ1, H3-3A, IFITM1, MIF, OAZ1, PFN1, PRDX1, RPL10, RPL13, RPL15, RPL9, TPI1, TPT1, TRMT61A

Column: gkn074.nxml--SHE004_Classic
Genes (19): ACTG1, ENO1, FTL, IFITM1, IFITM3, MDK, MIF, OAZ1, PFN1, PGK1, PRDX1, PRDX4, RPL13, RPL18, RPL8, RPLP0, STOML2, TRMT61A, TUBA1B

Column: gkn074.nxml--SHE005_Classic
Genes (18): ENO1, FTH1, FTL, H2AZ1, H3-3A, IFITM1, MDK, MIF, OAZ1, PGK1, PRDX1, RPL13, RPL18, RPL9, RPS2, TPI1, TRMT61A, TUBA1B

Column: gkn074.nxml--SHE006_Classic
Genes (18): ENO1, FTH1, FTL, H2AZ1, H3-3A, IFITM1, MIF, PFN1, PGK1, PRDX1, PRDX4, RPL13, RPL18, RPL9, RPS2, TPI1, TRMT61A, TUBA1B
